Source: Rummagene, which extracts columns of genes from supplementary tables. Genes are given as human symbols even where the study used another organism, and not in the table's order.

Genes (1097): CIMAP1B, DNAL4, KCNK15, PCDHB10, DEPP1, LAMC3, SLC16A5, LCN2, HIC1, RASA4, ZCWPW1, ITGAV, ASB9, SYTL5, IL18, SLC6A17, ANKRD18A, PRKDC, SOX9, MCM4, FOXM1, FEN1, LIPC, ITGA6, LONRF3, FXYD2, RMDN2, DCHS1, TRPC4, CARS1, LUM, FXYD6, ENTPD2, NR6A1, APOL6, SPON1, KRT17, MARVELD1, E2F2, ARHGAP22, TPK1, RAB3IL1, PRSS12, PIK3R3, TRIB3, SAA1, HSD11B2, CYP1B1, IGFBPL1, FAM234B, MYL9, FOS, UNC13A, CP, HELLS, MATN2, AMTN, SLC68A1, SEPTIN1, AKR1C2, ZNF250, TNFAIP2, C5, FAM229A, THBS1, KLF9, HERC5, DCAF12L1, SHOX2, UGT2A3, PLXNB3, B4GALNT1, STAT1, TMEM198, TRIM21, REEP1, ADD2, KBTBD11, GPM6B, ASB3, SLC27A2, PDE4B, SPANXB1, BTNL9, ITGAX, SLC16A9, S100P, DDIT4L, SYCE1L, SLC1A1, KLF2, TSPAN13, DRC10, CHRNB1, ITPKB, RIPPLY3, SPHK1, DDIT3, PISD, NKAIN4, WNT9A, KCNK2, PAOX, VAV3, COL9A2, SLC37A2, HENMT1, RGS17, EPSTI1, SLC19A3, MAFB, NFIL3, B3GALNT1, KCNAB2, FAM124A, N4BP3, DHCR7, ALDOC, EXPH5, LGI2, NATD1, GNL3L, FAIM, ARHGEF26, DSCAML1, ZNF93, LRRC73, SLCO2A1, FOSB, TMCC3, GNRH1, ZNF48, CA9, SMOX, AP5S1, TRIB2, TERT, TNF, CDC45, HECW1, PSG3, CLDN2, MKRN3, ITGB3, PLA2G6, RBP4, IFFO2, NHSL1, LTBP4, GDAP1, TFCP2L1, DENND3, PALD1, PPIL6, KCNJ12, SLC1A5, DGKI, SYT7, SLFN13, NDRG1, C20orf96, MEF2D, TNFRSF9, NYAP1, FLRT3, RIMS4, ADGRL3, FBLN5, PCDHB5, APBA1, ESRP1, ICAM1, CHAC1, IRF7, SOX8, PLIN2, PRRX1, C3, TLR2, PRH1, HLA-DMA, ARVCF, CACNB1, ASB2, TUBA1B, DUSP6, CBS, DPM3, BCAT1, MCM6, ANKRD29, INSIG1, KDM6B, TGFBI, PI16, CPVL, NME5, CCDC28A, GPR17, STON2, SLC2A12, GADD45B, APEX2, WNT10A, PTHLH, OLFML2B, UBE2L6, MASP1, GTF2A1, PHOSPHO2-KLHL23, GOLT1A, EDN2, SSTR1, CILP2, CDH24, ZNF479, HES2, HHAT, AARS1, AMBP, TRAPPC6A, ITGA4, GLT8D2, OSCP1, AKNA, AKAP19, ENTREP2, IFIT3, PPP1R1B, PCDH10, THEMIS2, C3orf18, FAT2, QPRT, DSC3, CPE, LGR6, ENTPD8, ALOX5AP, SGK2, SMOC2, GPLD1, UNG, FAM24B, COL8A1, HMGN2, ALDH5A1, ID3, MAST4, NR4A2, ALDH3A1, GXYLT2, ITGB2, ZNF214, EEPD1, SAMD12, MORN4, CFB, CDC42EP2, KIAA0040, CROT, IL7R, KNL1, ADGRG2, OPTN, ASRGL1, TRIM29, BTBD19, CD274, SERPINB5, SLX4IP, FHIT, GMPR, ZNF682, WDR72, DLGAP1, GUCY1B1, RBCK1, C14orf93, EGR3, ADAMTS15, G0S2, VEGFA, CCNE2, SQOR, CEBPD, DOK7, PCDHB13, OLFML3, SESN2, ESR1, TCP11L2, NIBAN1, SUSD4, ZNF57, FBXO32, TRAF1, SGPP2, HSD11B1L, TAF9B, LONRF2, CBFA2T3, IFI44, PPFIBP2, NAP1L3, RFLNB, STC2, SGK1, BRMS1L, IL1B, STAT2, USP2, HMGN5, IL12A, SORL1, ARMCX5, SCARA3, CLIP2, PEG10, WDR76, RHEBL1, COCH, PCDH15, ADAMTS6, MAMDC4, SIRT4, ITGB6, LRRC17, ZNF423, PROC, SLC24A4, IFI16, CAPS, CALHM2, NPNT, DLX2, WNK4, PMF1-BGLAP, INAVA, DDIT4, FAT1, SH2D4A, ZNF474, SYT13, LY6K, ATOH8, PDK4, ULBP1, APOLD1, SMOC1, GBX2, NUDT7, E2F8, STON1, SYNJ2BP-COX16, DMAC2L, PCDHGA3, MANSC1, INPP5J, MTMR7, DENND6B, PCBD2, TP53I3, NREP, IGFN1, CLIC6, MAP1A, LFNG, ZCCHC18, SCIN, CCDC134, WT1, FGF1, FOLR1, SYP, TRIM31, YPEL3, ARHGEF2, APLN, FERMT1, KCNJ11, KRT5, ZSWIM4, LRRC75B, HMGA1, TYW1B, CCL20, MARCHF4, ZGRF1, SULT1C2, LMNB1, ARID5A, NT5DC2, C11orf71, SCAMP5, BNIP3, INHBE, MYO7B, SAPCD2, FCGRT, PLA2G4A, ABLIM3, OIP5, IRF9, RBP1, AKR1C1, GPR75-ASB3, IL1RN, HSH2D, JPH1, GTF2IRD1, ISG15, NTSR1, GJA5, MRAP2, IL24, CIMAP1D, MTHFD2, ALX1, TNXB, OAS2, RAPGEF3, SLC67A1, TNFRSF10A, FAM227B, CCN1, TRIM45, SPTLC3, SRSF5, AQP3, SLC10A4, SPAG4, ESRP2, NEURL1, SPTBN4, LMTK1, MPZL2, CD55, BIRC3, TUBA4A, PCDHB2, PLAG1, GSDME, IFI44L, SHFL, FCGBP, ZNF713, LRRC37B, FAABTP, SPATA31H1, TMC6, AGER, STARD8, POSTN, SP100, MYORG, GABARAPL1, KCNE3, FAM110A, BMP4, CFAP44, MMP7, HES6, CMPK2, ERBB4, LURAP1L, AXIN2, PCDH1, POLA1, TGFB2, NPIPA1, MAGI1, MEF2B, RTP4, SSC5D, DOK1, CEBPB, ENOX2, UHRF1, RRAGC, ARC, SAT2, IL1R2, LGALS9, IFITM1, FRMD4B, ESPN, PLEKHF1, PAK6, EPHB3, NAV2, TINAGL1, CAPS2, SH2D3A, PHGDH, RIGI, N4BP2, CD163L1, SGSM1, POLE2, ACVRL1, CFH, TBC1D3H, STIM2, SHISA3, NPC1, SLC4A8, ANK3, SEC11C, EIF2AK3, CPXM1, NMRK1, BTBD8, KIF20A, SOCS1, SYT11, COL1A2, MUC5AC, ULK3, IL20RB, IBA57, STAP2, SYNGR3, TMEM98, CHGA, PCDH9, SLCO4A1, EMID1, IFNL1, CYB561A3, ZNF670, IFT27, TMPRSS4, KLK10, TMEM143, EPCAM, LAMP3, SBSPON, PRODH, HR, BEGAIN, HGD, RIMOC1, CD200, NKX2-8, ZNF83, EOGT, XAF1, ANGPT2, PARP14, DLX1, GATA6, DAGLB, MMP2, LRCH2, ZFHX2, NUPR1, CISH, ZNF70, SNAI1, CLSPN, MEF2C, PRICKLE3, UPK3B, COL16A1, C1QTNF1, ATXN2, ZNF124, NCAN, LRRN1, ODC1, TBKBP1, ADCYAP1R1, PLAAT4, ECEL1, MT1B, GNG2, CASP1, ALOXE3, PPP4R4, LRRN2, IFI6, BBS12, LPAR2, SMPD3, TSSK3, MX1, PADI3, GABBR1, ZNF138, KRT6A, PNRC1, GDF15, THBS2, ANXA8, CLIC3, KNTC1, RNASET2, IFIT1, ADAMTS2, PCDHB15, PCDHA3, GBP2, CCNA1, COL6A1, PPM1J, PARP10, PXK, GPD2, CEACAM19, IL36RN, SUSD3, CCDC150, SMC2, GKAP1, DTX3L, PSG9, RTN1, KIF20B, COL12A1, SPANXD, DENND1C, MMP19, PHF7, PCK2, APOL3, MSMO1, SLC17A7, NUAK2, WNT5A, SLCO2B1, CREBRF, ZNF215, TMEM101, SH3RF2, PIR, CMTM8, TGFB3, SPOCD1, SOD2, GJB2, RRM2, KYAT1, TSPAN2, PCDHGB1, CPAMD8, FAM111B, OAS3, EDN1, TRIM69, SCN4A, RGL3, ARHGDIG, ZNF350, CDKN1C, PCDH20, KLHL4, DHFR, SQSTM1, LCP1, SLC35G1, PRIMA1, TM4SF4, PIGW, IL1A, LYPD1, COL23A1, PSMB9, LMTK3, SYK, GALC, DNMT3B, CTSS, PCDHA7, EGR1, ADM2, IFITM3, ZNF81, SYCP2, BST2, AKR1B1, PLCB1, SLC43A1, TMEFF1, HELZ2, ABTB2, TLE6, SHC2, COL6A2, EFNB2, THAP3, GNAL, PCDHB7, KHK, COL5A2, SPTBN5, NPIPB4, KRT14, ANXA10, ID2, APOE, B3GALT5, PCLAF, GDA, IGFBP5, RAP1GAP, AK5, XRCC2, LARGE1, HAGHL, EXD3, ADAT1, PTPRH, ORAI3, FAM221A, WDFY4, SRGAP2C, SEL1L3, ADAMTSL3, MARCHF9, IFIH1, TIRAP, CLEC4E, STBD1, TOE1, CXCL8, CD9, ZMAT1, ZNF283, MNMIP1, ASNS, QRICH2, PCDHB14, LMCD1, SLC14A1, JDP2, NAV3, CSF1, FEZ1, GLIPR1, FAM47E-STBD1, SAMHD1, CNTNAP1, NES, TAMALIN, ARNT2, NDRG4, SLC4A5, MYEOV, BEND3, LDHD, CGB5, TMEM86A, ISG20, HKDC1, DMD, DSCC1, CDH6, GOLIM4, BGN, SYTL1, TYMP, ANKRD26, SPARC, RMC1, LSAMP, ANKRD34B, CHRD, SCD, SLC2A3, PARP9, S100A2, SPEG, BMPR1B, E2F1, DCLK1, CASTOR1, SPANXC, LANCL2, ENPP2, TXNIP, ZNF222, RCAN2, ARSG, ATXN7L2, KPTN, DLG4, CARD16, PCDHB4, CPED1, PNMT, CFAP119, CDK3, MAP7D2, SLC36A1, PDZK1IP1, NIPAL4, NFKBIE, PCDHGA11, ZNF486, EGLN3, ACBD4, C1R, GJC2, NMU, VASN, STARD5, DHX58, NEURL3, SORBS2, RPS6KA2, MKI67, CCN2, TNNT2, C15orf62, IL33R, RASA4B, PPP1R1A, MAP2K6, BCO1, ZNF284, GINS2, SERPINE1, RRAGD, PCDHB8, CLDN7, NKD1, SUSD2, PDCD1LG2, TIPE3, KLHL14, IL4I1, SLC26A6, IRAK2, AGPAT4, PDP1, AMN1, SLC15A3, RGS2, RHOF, KIT, KNDC1, KIF21B, UGCG, HOMEZ, CDK18, YPEL2, DBP, CRACD, GFRA1, UGT1A6, KYNU, EPAS1, VPS37D, SMAD3, HEY1, UBXN8, CORO7-PAM16, DUSP19, CD40, MOSPD3, KRT16, FRMD3, GSTA4, FANCM, LGALS3BP, BRIP1, VDR, SLC39A4, SH2B2, SIGLEC15, PLSCR1, NKAIN1, HMCN1, MMP10, GTPBP2, SPMIP4, USP18, CTNS, ZNF100, SMTN, TSC22D3, UAP1L1, SLC47A1, TRPC6, VCAN, GPRASP2, PPARGC1A, ZNF165, POLR1G, TGIF1, PCDHGA7, MMP24, SEMA3B, ADAM19, LAPTM5, RELB, PLEKHH2, CCL5, SLC47A2, RGS4, PLAT, LY6E, NOXA1, IFI27L2, CRYM, COL1A1, NFKBIA, CERS1, AVPI1, HS1BP3, SLC60A1, DAAM2, PAX6, UCHL1, CARMIL2, SHISA2, TMEM120A, EFR3B, ADORA2A, OTUB2, PPM1L, KLHDC7A, SLIT3, SUSD5, NPAS2, PBLD, LPAR6, PTX3, ANKRD33, ROS1, SYTL4, DUSP10, OAS1, TOM1, ZNF416, KIF26A, REC8, PIP5KL1, TRIM22, GLIPR2, LHX1, ZNF703, SRD5A3, MAPT, IFI27, PLBD1, ADGRE1, SPATA7, MTHFR, IRX5, TUBB2B, GRN, ZNF625, KCTD11, LAMA2, SERPINA1, CTH, FOXS1, PDZD7, SAA2, BBC3, SEC16B, TPRA1, AOX1, LITAF, CCDC80, POP1, SPRY1, MXRA8, EFEMP2, PPFIA4, GASK1B, DHRS3, GPT2, SGK3, DIO2, ENHO, ERVV-1, SUV39H1, TEN1, TMTC3, TRIM8, MFAP5, SLC9A2, PCDHGB6, CD300LB, SETD9, EPHX4, PSG4, CLDN1, ZNF516, STK32A, NEU1, AQP1, NUDT6, ENO2, RAB9B, EXOSC6, XDH, SPRY3, ICAM5, CAPN6, CDC42BPG, ODAD4, CDKN1A, CBARP, SBNO2, SERTAD4, GJB3, MT1X, TUBB3, UNC13D, PPARG, LEMD1, PHF19, EPB41, LDAF1, TTC21A, FBN1, VSNL1, ZNF114, CENPI, PFKFB4, PLCXD2, RASD2, GRIN3B, KRTAP2-3, ZNF554, RNF19B, POLR3B, VNN1, SLFN5, ZNF79, LOX, HDAC5, CHST6, TMTC1, BMP1, ROR1, CLGN, IL32, AR, TMEM44, RAB7B, GINS4, CLDN4, ARHGDIB, HS6ST2, XK, DPF1, AP4B1, ZNF490, HSPA6, POMK, C1S, CRISPLD1, SCEL, IL11, MYZAP, GDF6, NFKB2, EMILIN3, PABPC4L, TPCN1, NOS1, FGF5, SDK2, RELL2, EHHADH, IGFBP4, PCDHGA9, IFI35, DNAJC22, KAZN, KRT19, CRLF1, PIM3, KMT5C, CDC25A, PCOLCE, HES1, APLF, MX2, TAGLN, GREB1, ZBED2, HOXB9, MOK, VSIR, FLCN, EGR2, NMUR2, JADE2, CXCR4, PCDHB16, SERPING1
Column: 41419_2023_5993_MOESM3_ESM.csv--Gene_symbol
Caption: We next examined the mechanism by which ATAD**2**  Supplementary Table 2

Genes (211): AMPD2, SYT13, PRSS53, TRIM71, GALNT4, LINGO1, RNASE4, ELF3, RNF208, ANKHD1-EIF4EBP3, NLRC5, ZNF395, CDKN1C, CCSAP, DYRK1B, TFRC, RCCD1, LGI2, PEX11G, STRC, DDIT4, SHISA3, TMEM100, GPER1, SH2B2, ANKRD23, IFIT2, MGAT3, BHLHE41, CCNG2, RAB20, PDZK1, SERF1A, ZNF836, CCDC110, MIMS1, KCTD11, C2orf72, DDX41, SMAD7, PCDH10, SLC8A2, TNFRSF25, CBFA2T3, ANKRD37, FOXD1, P2RY2, CYB5D1, DSEL, GXYLT2, LSMEM1, PDXP, TUBB4A, INSIG2, PFKFB4, GYS1, ZBED8L, AKR1C2, INSIG1, LGI1, ARHGAP31, ISM2, ALKBH5, ADM, CASKIN1, SLC16A3, FAM110C, GBE1, ZBED6, ESPN, VEGFA, NBEAL1, CRLF1, PRAME, NDRG1, RAB43, CFD, BARX1, HERC3, SAP30, DDIT4L, CXCL3, SLC2A3, AK4, CDON, SGPP2, BEND5, ZNF296, ERN1, TNIP1, PIERCE1, SEMA4B, ZNF547, ARRDC2, SYT12, MACF1, EGLN3, GPI, STBD1, PCYT1B, HK2, PFKFB3, FAM20C, NPTX1, TYW1B, CDH13, NAT1, PRRX2, CCDC15, CA12, NDNF, PLEKHA2, BEND3, MAN1A1, OLIG3, PANX2, GPRC5C, TMEM121, APOLD1, ADAP1, SYDE1, POFUT4, PPP1R3C, MAP3K9, AREG, ARFGEF3, NHSL2, TNFAIP2, FAM13A, PTPRB, B4GALNT1, STC2, EFNA3, RIMKLA, TCP11L2, ANGPTL4, INHBA, PCDHGA1, MMP24, PCDHGB1, LMO1, MDP1, F8, TMED8, HKDC1, TMEM86A, RASAL1, LONRF3, DIPK2A, RAB3A, RELL2, ZNF354C, PLOD2, STC1, MFSD2A, ZFHX4, EXOC6B, EGLN1, SERF1B, C8orf58, WNT2B, ACOT1, MAGEA2B, GPR146, KDM3A, CXCR4, DYSF, NCOA2, TRMT9B, TET1, SLC2A1, UGT8, RAB11FIP5, MXI1, PCSK1N, GOLGA8H, OAS3, NOG, ARRDC3, CHRNA3, HSPA6, FAM151B, F12, ST3GAL1, RCOR2, IL18BP, MAPK11, ENO2, ISCA1, HILPDA, NRN1, NIPAL2, ING1, HYAL3, DOK7, PPFIA4, LOX, HLF, LPAR4, NME3, ARRDC4, PSMB8, EPO, PTCD1, PIK3IP1, COL8A2, EFCAB6, NEDD8-MDP1, ERO1A, FLRT1, BHLHE40
Column: 41419_2023_5993_MOESM2_ESM.csv--Gene_symbol
Caption: mechanism of action, we performed an RNA sequencing analysis of ovarian cancer cell lines (PA-**1**)  Supplementary Table 1

Genes (15): CENPU, WEE1, PLK4, TCEAL1, CDK1, ATAD2, PSMC6, DSN1, CCNE2, CENPN, ZW10, TP53, PSMA3, CENPK, CENPE
Column: 41419_2023_5993_MOESM8_ESM.pdf-0-Human_primers
Caption: the Open Biosystems. The catalog numbers for the shRNAs are provided in Supplementary Table **7**  Supplementary Table 7

Genes (100): MRPL1, PLK2, ING3, RIOK3, ZNF395, NDC80, FOSL2, ABCE1, PDK1, TM4SF1, LOX, ALDOC, MIMS1, MXI1, FERMT1, PPA2, CHST2, PGK1, STC2, PCDHGA11, CCN1, CYP1B1, SCD, HGD, UACA, TFPI2, THAP12, DOK7, VEGFA, PON2, INSIG2, CLK3, CCN2, SLC9A2, TGFA, EGR1, DDIT4, TNFAIP2, GREM1, FOS, FADS2, GPRC5C, ITPR3, SLC2A3, RBPJ, KRT5, INSIG1, MIEN1, FAM20C, CD9, KIF23, SRP9, MFAP3L, ANKRD1, TTC14, STBD1, HAT1, PRSS23, ABCD3, TPRKB, ALCAM, SGO2, SLC16A3, AKR1C2, PSMA3, PLIN2, ARLN, OAS3, ITGA3, KDM3A, SIAH2, HSPA6, SNX33, GPT2, PFKFB4, LONP1, HSPA8, ANKZF1, HK2, TNIP1, TERF1, GPATCH4, BNIP3, ENO2, FAM162A, CA12, ECE1, FLRT3, BHLHE40, P4HA1, TPD52L1, NDRG1, CDKN1C, PTTG1IP, RPS3A, BZW2, PLOD2, MCTS1, PTTG1, RCN2
Column: 41419_2023_5993_MOESM5_ESM.txt--Gene_Symbol
Caption: by which ATAD2 promotes ovarian cancer growth. ATAD2 regulates transcription by modulating chromatin accessibility [**4**]  Supplementary Table 4

Genes (677): HSF1, FBXO17, TACC2, THAP12, SIAH2, STXBP3, RPS6KA1, HAT1, PPP2R5B, TAPBP, LIMK1, RHOF, MVD, SASS6, FOS, TMEM74B, TERF1, KLHL36, DEPDC1, PKM, MRPL1, GPR153, NT5E, ADAR, MGAT2, NECTIN3, IKBKB, CIART, COL4A3, LIX1, ABR, PLXNA3, SEMA4B, GAA, KIF3C, SESTD1, MRPL47, SGPP2, RPL6, CARMIL2, BNIP3L, JUP, GPR160, MEGF6, PRKCZ, CNTNAP1, MINDY2, SYT13, LONP1, KAZN, PKIA, LIMK2, POLRMT, TMCO1, NFIL3, ALKBH5, CLU, UBXN7, BECN1, NFKB2, APOL1, PCDHB8, PFKL, GTF2A1, TFPI2, P4HA2, DYNLT3, JARID2, PATL1, PROCR, KDM6B, DHRS13, ZNF283, SELENOT, DVL2, LFNG, SLC39A8, TRIM8, RNF187, RNF169, TNFAIP2, PARP10, RAB11FIP5, PLEKHA4, GGA2, ISYNA1, LSS, AP3D1, FN1, LPCAT1, LMO7, MRPL30, CENPQ, BCL2L12, MOGS, RCL1, HDAC7, CEP250, RUNDC1, BCKDK, BOLA3, DDIT4, ANGPTL4, PNRC1, GTF2H2C_2, DNAJB2, TNIP1, PRSS23, UACA, DNAJC9, PRPF40A, RGL2, TTC14, RYBP, TM9SF4, RNMT, F11R, ARMC1, NRN1, FADS3, PAX8, SMC4, NFATC4, VLDLR, EPAS1, POFUT2, DUSP1, IL33R, KLHDC7A, E2F6, STK10, STXBP2, ARHGAP18, ODF2L, DHX40, EIF2B3, ZNF93, MFAP3L, KDM3A, BANP, CD9, CDH13, THSD4, THOP1, NDUFB9, CCDC14, ECT2, DIO2, CMPK1, ACADVL, RELA, RNF31, ATF3, AGRN, INSIG2, ING3, P4HA1, SPDL1, AKAP17A, DENND4B, ARNT2, PGK1, PLK4, TWF1, RAD18, FLYWCH1, FADS2, RGL3, SELENOP, PLXNB1, INSIG1, FILIP1, CA12, C1QL1, SH2B2, VAT1, USP28, ARID3B, SLC2A3, EGLN1, ZFP36L2, NDFIP1, ANKRD1, ABCE1, PLIN2, APP, RIOK3, TBC1D17, SGSH, JMJD6, SLC30A5, RNF213, AKR1C2, GRIN3B, DNAJB11, N4BP3, ELF3, FBXW4, SLC25A19, ST20-MTHFS, CMSS1, KDM4B, LGMN, LIPG, TRIM22, SKA2, TPRKB, FKBP8, BHLHE40, RBCK1, NDRG4, RAB6B, TPD52L1, STRAP, MYO1E, CCNE2, TGIF2, RBPJ, CCNG2, SNRPD1, NPTXR, HPRT1, P2RY2, PFKFB4, DECR1, L1CAM, SLC26A6, MAGEA2B, CLN8, PLOD2, PLK2, EPS8L2, WDR12, FERMT1, FNIP2, PCLAF, RRAGD, ZW10, HK1, NDUFS5, SRP9, MAP4, RUBCN, CYFIP2, ZNF592, PRICKLE3, MED25, FN3K, FOSL1, DPYSL2, EID1, BZW2, PPFIA4, KRT81, EGR1, FAM20C, DBNDD1, SLC25A1, BAZ2B, TNK2, GREM1, FHIP1A, MACROD2, MAP2K7, CBS, KIF20B, DSN1, PBK, FOXO3, KIF23, SLC6A8, GIGYF1, ARLN, SEMA3A, COX11, ZNF12, FLAD1, SAA2, SLC75A1, NDC80, NAT1, TSKU, CA9, CTDSP2, STK11, CHST2, SLC7A5, OSMR, PSMA1, BAZ2A, SSR2, TGFA, KCTD11, LARGE1, CDCP1, MAP1LC3B, WARS1, RBMS1, RNASET2, ERI1, PPA2, KDM5B, SCD, MSI1, SLC9A2, KDM7A, LOX, NFE2L1, WDR75, STAT3, AKR1A1, TSPAN4, DESI2, ORMDL1, LZTS2, CCDC88A, TSC22D1, MRPS35, LRP1, FKBP3, FAM162A, TBC1D22A, ATG10, PTOV1, CENPC, MRGBP, PSMA3, SESN3, BNIP3, TCF20, TRIM25, YEATS2, ZCCHC10, CDK1, RELL2, STXBP1, NFATC1, CCN2, HGS, SIRT7, USP36, MAPK1IP1L, TNFRSF10B, POR, HKDC1, SLC38A7, FAR1, PML, GCC2, INF2, LRRFIP2, PHLDA3, TLE1, PLEKHG3, ZNFX1, GPCPD1, OAT, HAS3, SBF1, PACS2, ERO1A, CENPK, GRB14, GAPDH, AKR1C3, PSMC6, SDK2, ZNF518A, SNX33, ALCAM, SERF1A, ABCA3, SAR1B, NCKIPSD, ABTB2, VEGFA, NEDD4L, SLC7A11, SMURF1, AKR1C1, RPS24, GSDMB, MINK1, CLIP2, ZBTB38, SLC39A14, MIMS1, NDRG1, MPC2, CDKN1B, IGFBP6, DUSP14, CYP1B1, LPAR4, SNX27, CLK3, ARID3A, GYS1, VKORC1, ASAP3, DPCD, VAMP3, KMT2B, TPD52, MBOAT7, HIP1R, MIB2, RNF19B, PADI3, QSOX1, ING1, CTSD, TENT4A, TMBIM6, MCL1, TPCN1, NR6A1, CALM1, MDH1, PEDS1, CDC50A, PSMD6, HK2, HSPA8, IL1A, ANKRD9, LOXL2, IRS2, STMN1, NDUFAF1, SAV1, SNTB1, CIP2A, MALL, CCDC9B, ITGA4, KIAA0930, CTHRC1, INPPL1, SART1, STC1, RASD2, SBNO2, TAX1BP1, SIPA1, SETD5, NEURL3, PTTG1IP, DNM2, SNX25, RCN2, RELB, AVPI1, STS, KLC2, ZNF579, CXCR4, NAV2, TIPIN, SRSF4, COL27A1, CORO7-PAM16, FAM120AOS, MBD1, TIA1, GCSH, WTIP, MCTS1, FARSB, ADGRL1, KRT5, PPIL1, HNF1B, ATXN2L, MPHOSPH10, FAM50A, DOK7, BDH2, MTA1, PHGDH, ALDOC, ZNF395, KDM4C, MYADM, TRNP1, ALDOA, ZHX2, SKP1, CREG1, GPRC5C, EEF1A2, MAFK, ARB2A, PELO, PCDHGA11, ECI1, STAT2, GPI, HOXB9, ENO1, COL6A2, TM4SF1, DBF4, NAMPT, GCLC, ANKZF1, NPAS1, SMARCC1, YWHAG, UBQLN4, TBC1D10B, HSPA6, BAX, STC2, LIF, NAB1, KIF21B, BCAP29, RAB3A, OAS3, EHD2, ZBTB21, LDLR, C3orf52, C8orf58, IFI35, DHX16, RASSF7, PTPRZ1, MXI1, LAMA3, DCAF13, ENO2, SH3BGRL, GFPT2, PKD1, GSE1, CCT6A, MGAT4B, CDKN1C, BTBD2, BCL3, PGM1, USP1, EGLN3, ITGA3, PON2, HGD, DHCR24, PFKP, HMGN3, ZXDC, ZER1, CEBPD, GPT2, KLHL4, MBNL1, PKN1, HSP90AA1, MAPK8IP3, PNMA2, IMPACT, ADM, PLXNB2, NPEPPS, CARHSP1, SFRP1, PHC2, KMT2E, ZBED5, MDFIC, CENPU, TMEM259, ECE1, WEE1, EGR2, FOSL2, MRPL3, BCL7A, EFNA1, SCP2, LTBP3, BCKDHA, TBC1D20, TUBB4A, ECH1, SLCO4A1, ITPR3, NPC1, CENPN, SOX12, ERGIC1, TCF7L1, PDGFC, ACP1, KIFC2, PTPRF, SLC43A3, CP, ALDH3A1, GSKIP, RPS3A, VEGFB, CCNB1, FLRT3, COPS9, RFNG, PDK1, SGMS2, STMP1, PCGF2, PFKFB3, NUCB1, CGB5, MAL2, COL6A1, ARHGAP45, HMGN5, SPNS1, MPHOSPH6, CENPE, TCP11L2, GGH, MGAT1, SNRPF, RIPOR1, CES1, NOL11, CENPH, MAP2K1, PTTG1, ASS1, SEC14L1, TNC, STBD1, PER1, SRC, TPI1, MRC2, CCN1, CDCA7L, LTBP4, CRKL, AKAP5, ZFP36L1, CERS1, CA11, JAG2, ABCD3, FOXE1, PPP1R3C, LGI2, NCAPG, MARCHF9, ITGB3BP, IER5L, SLC16A3, SLC25A29, AKAP12, B4GALNT4, DAXX, CLCN7, GPAM, RPS12, SGO2, UNC93B1, ZFYVE26, CSNK2A2, GDF15, LMO4, ATAD2, SHARPIN, GPATCH4, MTSS2, GRN, NDFIP2, MIEN1
Column: 41419_2023_5993_MOESM4_ESM.txt--Gene_Symbol
Caption: by which ATAD2 promotes ovarian cancer growth. ATAD2 regulates transcription by modulating chromatin accessibility [4**3**]  Supplementary Table 3

Paper: PMC10362061
